Paper: PMC11348582
Gene lists read by software from the paper's tables and supplementary files (Rummagene). Names were converted to human gene symbols, whatever the organism studied; row order is not kept.

Column: 12943_2024_Article_2088.nxml-Table_1-Targets_of_ferroptosis
Genes (7): ACSL4, ALOX15, CHAC1, GPX4, HSPB1, SLC40A1, SLC7A11

Column: 12943_2024_Article_2088.nxml-Table_2-Targets_of_ferroptosis
Genes (5): AKR1C1, GLS2, GPX4, PTEN, SLC7A11
